Paper: PMC7982650 (part 12 of 45)
Source: Rummagene, which extracts columns of genes from supplementary tables. Genes are given as human symbols even where the study used another organism, and not in the table's order.

Column: Data_Sheet_2.xlsx-Table_S5-Unnamed_7
Caption: (Ishigaki et al., 2020). The details of the two GWAS data are provided in **Supplementary Table 1**  Click here for additional data file
Genes (1738): AAMP, AASDH, ABAT, ABCA5, ABCA6, ABCB4, ABCB8, ABCC3, ABCC6, ABCD3, ABCD4, ABHD18, ABHD2, ABHD3, ABLIM1, ACAA2, ACADS, ACADSB, ACADVL, ACAP1, ACAP2, ACAT2, ACLY, ACO2, ACOT4, ACOX1, ACSL1, ACSM2A, ACSM5, ACSS2, ACTR1A, ACTR2, ACTR3, ADAM8, ADAR, ADGRG1, ADH6, ADIPOR2, ADRB1, ADSL, ADSS2, AFDN, AFMID, AGA, AGAP2, AGMAT, AGPAT3, AHCYL1, AIDA, AK2, AKAP1, AKAP11, AKNA, AKR1C2, AKT1S1, ALAD, ALDH1L1, ALDH8A1, ALG12, ALG8, ALKBH5, ALOX5AP, AMD1, AMFR, AMT, AMZ2, ANAPC16, ANKRD10, ANKRD17, ANKRD39, ANP32B, ANP32E, ANXA1, ANXA6, AP1AR, AP2A1, AP2B1, APEH, API5, APMAP, APOBEC3C, APOBEC3G, APOL1, APPBP2, APTX, AQP9, ARCN1, AREG, ARFGAP2, ARFRP1, ARGLU1, ARHGAP1, ARHGAP21, ARHGAP25, ARHGAP30, ARHGAP9, ARHGDIA, ARHGEF12, ARID1A, ARID4A, ARL16, ARL4C, ARL6IP1, ARL8B, ARNT, ARPC1B, ARPC4, ASB8, ASCL2, ASNSD1, ASPDH, ASXL1, ATAD2, ATF6B, ATG12, ATG3, ATM, ATP2A2, ATP2C1, ATP6V0A1, ATP6V0E2, ATRN, ATXN7L3B, AZI2, B2M, B3GAT1, B4GALT1, B4GALT3, BATF, BBX, BCAP29, BCL11B, BCL7C, BCLAF1, BCS1L, BECN1, BET1, BHMT, BIN2, BIRC2, BIRC3, BIRC5, BKGD, BLCAP, BLOC1S2, BLOC1S4, BMI1, BOD1, BPNT1, BRAT1, BRD7, BRD8, BRD9, BRI3BP, BRMS1, BRWD1, BSDC1, BTG1, BUB3, BZW1, C11orf21, C11orf58, C12orf57, C12orf75, C14orf119, C15orf61, C16orf54, C1GALT1, C1RL, C1orf35, C21orf91, C5, C6, C6orf62, C8A, C9orf78, CAAP1, CACFD1, CACUL1, CADM1, CAMK2D, CAP1, CAPN2, CARD11, CARD16, CARS2, CASC3, CASP8, CAST, CATSPER1, CBS, CCAR1, CCDC106, CCDC28A, CCDC32, CCDC43, CCDC57, CCDC59, CCDC6, CCDC88A, CCDC88C, CCDC91, CCM2, CCNC, CCND2, CCNDBP1, CCNI, CCNL1, CCS, CCT4, CD160, CD2, CD226, CD244, CD247, CD37, CD3D, CD3E, CD3G, CD44, CD46, CD47, CD48, CD52, CD53, CD55, CD6, CD69, CD7, CD70, CD8A, CD8B, CD96, CDC27, CDC37L1, CDC40, CDC42, CDC42BPA, CDC42BPB, CDH2, CDK10, CDK12, CDK2AP2, CDK5RAP3, CDK6, CDK9, CDKAL1, CDKN2D, CDS2, CDV3, CEBPZ, CEBPZOS, CELF1, CELF2, CENPV, CEP41, CEP57, CEP63, CEP78, CERS6, CES1, CFAP298, CFB, CFL2, CGAS, CGRRF1, CHD6, CHMP1A, CHMP6, CHORDC1, CHPF, CHRAC1, CHST12, CHST13, CHTOP, CIAO1, CIAPIN1, CIB1, CIRBP, CIRSR, CKLF, CLCC1, CLDN1, CLDN12, CLDN15, CLDND1, CLEC2D, CLIC3, CLINT1, CLIP1, CLMN, CLPTM1L, CLPX, CLYBL, CMC2, CMTM6, CNDP2, CNOT1, CNP, CNPPD1, CNTLN, COBLL1, COG3, COIL, COL18A1, COLGALT1, COMMD2, COMMD6, COMMD7, COMMD9, COP1, COPB1, COPB2, COPG1, COPRS, COPS6, COPS7A, COPZ2, COQ10A, COQ2, COQ4, CORO1A, CORO1C, COX16, COX19, CPEB4, CPN1, CPSF3, CPSF6, CPT2, CRAT, CRBN, CREB3, CREBBP, CREBRF, CRIP1, CRIPT, CRNKL1, CRYZL1, CSAD, CSDE1, CSF1, CSKMT, CSNK1E, CSNK2A1, CSPP1, CST7, CTDSP2, CTLA4, CTNNB1, CTNNBIP1, CTNNBL1, CTSW, CUL1, CUL4A, CUX1, CWC27, CX3CR1, CXADR, CXCR4, CXXC5, CYB5B, CYBA, CYBC1, CYP2B6, CYP2D6, CYP4A11, CYP4F11, CYP4F3, CYTH4, CYTIP, DAO, DARS1, DAXX, DAZAP2, DCAF11, DCAF5, DCAF7, DCAF8, DCBLD2, DCTN2, DCTN4, DCUN1D1, DDA1, DDAH1, DDI2, DDIT3, DDX19B, DDX41, DDX46, DDX49, DDX54, DDX56, DEF6, DELE1, DENND11, DENND2C, DENND2D, DERL2, DGAT1, DGAT2, DGUOK, DHFR, DHODH, DHRS12, DHRS3, DHX15, DHX16, DHX29, DHX9, DIAPH1, DICER1, DIMT1, DIS3, DLD, DLGAP4, DLST, DMAC2, DMXL1, DNAAF2, DNAJA1, DNAJA2, DNAJB1, DNAJB4, DNAJC2, DNAJC21, DNAJC22, DNAJC4, DNAJC8, DNPEP, DOK2, DPF2, DPH3, DPM1, DPM2, DPP4, DPP7, DPP9, DR1, DRC2, DRG1, DST, DTHD1, DTNBP1, DTX3L, DUS1L, DUSP2, DYNC1H1, DYNC1LI1, DYNC2I1, E4F1, EAPP, ECHDC2, EFCAB14, EFHD2, EHHADH, EHMT2, EIF2A, EIF2AK4, EIF2B2, EIF2S2, EIF3A, EIF3B, EIF3G, EIF4A2, EIF4B, EIF4EBP2, EIF4H, EIF5, EIF5A, EIF6, EIPR1, ELOF1, ELP2, EMC8, EMG1, EML4, EMP3, ENAH, ENDOG, ENO1, ENOPH1, ENOSF1, EOMES, EPHX2, EPN1, ERBB3, ERBIN, ERF, ERGIC2, ERICH1, ERN1, ERO1B, ESPN, ESRRA, ETFDH, ETNK1, EWSR1, EXOC5, EXOC6, EXOC7, EXOSC1, EXOSC8, EXTL2, F11, F11R, FAABTP, FAAP20, FADD, FADS1, FAF2, FAHD1, FAM114A2, FAM120A, FAM168B, FAM177A1, FAM20A, FAM20C, FAM50B, FARSB, FASLG, FASN, FASTK, FBL, FBXL15, FBXO11, FBXO17, FBXO25, FBXO3, FBXO6, FBXO7, FBXW5, FCGR3A, FCMR, FCRL6, FGD3, FGFBP2, FGR, FKBP11, FKBP15, FKBP4, FLAD1, FLNB, FLOT2, FMNL1, FNDC3A, FNDC3B, FOXA2, FOXA3, FOXJ3, FOXN3, FOXP1, FOXRED1, FRG1, FRK, FRMD4B, FRS2, FUBP1, FUS, FXR1, FYN, FYTTD1, GABARAPL1, GALM, GALT, GAR1, GART, GATA3, GATD3, GBA1, GBP2, GBP5, GCAT, GCDH, GCGR, GCLM, GFER, GFPT1, GFUS, GGPS1, GHDC, GIGYF1, GIMAP7, GINS4, GIPC1, GIT2, GK5, GLRX, GLRX5, GLYAT, GLYR1, GMFB, GMPPA, GNA11, GNA13, GNG12, GNG2, GNGT2, GNL1, GNL3, GNLY, GNPAT, GOLGA2, GOLGA5, GOLGB1, GOLPH3, GOLT1B, GOSR1, GOSR2, GPAM, GPATCH4, GPBP1L1, GPC6, GPI, GPR132, GPR171, GPR18, GPR65, GPSM3, GRAP2, GRPEL1, GRSF1, GRTP1, GRWD1, GSK3B, GSTM4, GTF3A, GTPBP2, GUCD1, GZMA, GZMB, GZMH, GZMK, GZMM, H1-0, H1-10, H2AZ2, H4C3, HAAO, HABP2, HAPSTR1, HAUS1, HBA1, HBA2, HBP1, HBS1L, HCST, HDHD3, HELZ, HERC2, HERC4, HEXIM1, HGD, HIBCH, HIF1A, HIKESHI, HLF, HMGCR, HMGN3, HMGXB4, HMOX2, HNRNPA2B1, HNRNPAB, HNRNPC, HNRNPDL, HNRNPH3, HNRNPK, HNRNPM, HNRNPU, HOOK2, HOPX, HP1BP3, HPS1, HRAS, HSCB, HSD17B7, HSH2D, HSP90AA1, HSPA1A, HSPA1B, HSPA6, HSPD1, HTT, HYOU1, IAH1, IARS1, IDH3B, IDNK, IFI35, IFIT1, IFITM1, IFNAR1, IFNG, IKZF1, IL10RA, IL12RB1, IL16, IL18RAP, IL1RN, IL2RB, IL32, IL6R, ILK, ILKAP, ILRUN, IMMT, IMPA1, INO80B, INSIG2, INTS11, INTS13, INTS14, IP6K2, IPCEF1, IQGAP2, IRAG2, IRF2, IRF4, IRF7, ISCA1, ISG15, IST1, ITGAL, ITGB1BP1, ITGB7, ITIH3, ITIH4, ITK, IVD, IWS1, JARID2, JMJD6, JPT1, JUN, KAT2A, KCMF1, KCTD20, KDM1A, KHK, KIAA0232, KIAA0319L, KIAA1671, KIAA2013, KIF13A, KIF2C, KIFC2, KIR2DL3, KIR3DL2, KISS1R, KLF15, KLF3, KLHDC10, KLHL18, KLHL24, KLHL42, KLKB1, KLRB1, KLRC1, KLRD1, KLRF1, KLRG1, KMT5B, KPNA6, KPNB1, KRCC1, KRR1, LAIR2, LAMB2, LARP1, LARP4, LARP7, LASP1, LAT, LAX1, LBR, LCK, LCP1, LDHD, LDLR, LECT2, LEMD2, LEO1, LEPR, LIMD2, LIN7A, LLGL2, LMAN1, LMBRD2, LMF2, LMO4, LMO7, LNPK, LPCAT3, LPIN2, LRRC47, LSM10, LSM6, LSP1, LTA, LTBP3, LY9, LYN, LYRM1, LYSMD2, LZIC, MAB21L4, MACROD1, MAD2L2, MAEA, MAF, MAFG, MAN1A2, MAN1B1, MAP1LC3B, MAP3K11, MAP3K13, MAP3K7, MAP3K8, MAP4K4, MAPDA, MAPK1IP1L, MARVELD2, MASP1, MAT1A, MAT2A, MATK, MATR3, MBD4, MBD6, MBNL2, MBTD1, MCEE, MCM5, MCOLN2, MCTP2, MDM4, MED10, MED13, MED19, MED21, MED28, MED29, MED31, MED6, MED7, MEF2A, MEI1, MET, METAP1, METAP2, METTL1, METTL21A, METTL23, METTL3, MFSD11, MGAT4B, MIA3, MIB1, MICA, MICU1, MICU2, MIDN, MIER1, MIGA1, MIMS2, MITD1, MIX23, MLC1, MLX, MLXIPL, MMAB, MMP24OS, MOAP1, MOB1A, MOB4, MOCS1, MPDU1, MPHOSPH10, MPHOSPH6, MRFAP1L1, MRPL1, MRPL10, MRPL18, MRPL22, MRPL28, MRPL44, MRPL48, MRPS30, MRPS31, MRPS5, MRPS6, MRRF, MSL1, MST1, MT1X, MTAP, MTG2, MTMR10, MTMR4, MTMR6, MTPN, MTREX, MXD4, MYBL1, MYCBP, MYH9, MYO1F, MYO1G, MYOM2, MYORG, MZT1, N4BP2L2, NAA35, NAA38, NAA50, NADK, NAGA, NAGLU, NAGPA, NAP1L4, NAPRT, NARF, NASP, NAT9, NBEAL1, NBN, NCAM1, NCBP2AS2, NCLN, NCOA7, NCR1, NCR3, NDUFA10, NDUFA13, NDUFA9, NDUFS1, NDUFV1, NEMF, NET1, NFATC3, NFE2L1, NFIA, NFKBID, NFYA, NGEF, NHERF1, NIF3L1, NIP7, NIPA2, NIPBL, NISCH, NKG7, NKTR, NME3, NME6, NMRAL1, NMT1, NOA1, NOC2L, NOC3L, NOC4L, NOL11, NOP53, NOP58, NOSIP, NPC1, NPLOC4, NPTN, NR3C1, NRBF2, NRDE2, NRIP1, NSA2, NSD1, NSFL1C, NSMCE4A, NSRP1, NT5C, NT5DC1, NT5E, NTMT1, NUB1, NUBP1, NUBP2, NUCLEOLIN, NUDC, NUDCD3, NUDT1, NUDT22, NUDT7, NUFIP2, NUP37, NUP54, NUP85, OAS1, OCLN, ODC1, ODR4, OGFOD2, OGFOD3, OGFR, OLA1, OPA1, ORMDL1, ORMDL3, OSBP, OSBPL7, OSER1, OSGEP, OSGIN1, OSTF1, OTUB1, OTUD6B, OTULIN, OXR1, P4HA1, PA2G4, PABPC1, PABPN1, PAFAH1B1, PAFAH1B2, PAH, PAK2, PAPOLA, PAPSS1, PAPSS2, PARP14, PARP15, PATL2, PBRM1, PC, PCBD2, PCBP1, PCBP2, PCID2, PCM1, PCNA, PCSK4, PCYT2, PDCD10, PDCD2, PDCD4, PDCD6, PDHX, PDK2, PDSS2, PDXDC1, PDXK, PDZD8, PEF1, PEX11A, PEX13, PEX14, PEX26, PEX39, PFDN5, PGP, PGPEP1, PHACTR2, PHACTR4, PHAX, PHF20L1, PHF3, PHIP, PHLDA1, PHYKPL, PIAS1, PIGF, PIGR, PIGX, PIK3C2A, PIK3CG, PIM3, PIPOX, PITHD1, PKP4, PLA2G12A, PLAAT4, PLAC8, PLEK, PLEKHA1, PLEKHA5, PLEKHJ1, PLOD3, PMAIP1, PMF1, PMVK, PNISR, PNO1, PNP, POFUT1, POLDIP2, POLDIP3, POLE3, POLR1C, POLR1H, POLR2B, POLR2M, POLR3C, POLR3GL, POP5, POR, PPCS, PPHLN1, PPIG, PPM1A, PPP1CA, PPP1CB, PPP1R12A, PPP2CA, PPP2R2B, PPP2R5E, PPP6C, PREB, PRF1, PRKAB2, PRKAG1, PRKCA, PRKCB, PRKCH, PRKDC, PRMT1, PRMT2, PRMT5, PRNP, PROC, PRODH, PRODH2, PRP4K, PRPF18, PRPF31, PRPF40A, PRPF6, PRR13, PRRC2A, PRRC2C, PRSS57, PSMB9, PSMC5, PSMC6, PSMD11, PSMD12, PSMD13, PSMD3, PSME1, PSME2, PSMF1, PSPH, PSTPIP1, PTBP3, PTEN, PTGDR, PTGDS, PTGER2, PTGER4, PTOV1, PTP4A2, PTPA, PTPN11, PTPN22, PTPN7, PTPRC, PTPRCAP, PUM1, PURA, PWP1, PXMP4, PYCR2, PYCR3, PYHIN1, QTRT1, RAB21, RAB3GAP2, RAB5B, RAB5IF, RABIF, RAC2, RAE1, RAF1, RALY, RAP1A, RAP2A, RAP2B, RAPH1, RASA3, RASGRP1, RASSF4, RASSF7, RB1CC1, RBBP4, RBCK1, RBM17, RBM39, RBMS1, RBP5, RCHY1, RCL1, RCN3, RCOR3, RDH10, RDH11, REL, RELA, RERE, REST, RETREG2, RETREG3, RETSAT, REXO4, RFNG, RFXANK, RGS1, RGS12, RGS2, RGS9, RHBDD1, RHBDD2, RHOBTB3, RHOF, RHOH, RHOT1, RHOU, RIF1, RIMOC1, RING1, RIOX2, RIPOR2, RITA1, RMDN3, RMND5B, RNASEH2C, RNF10, RNF11, RNF114, RNF126, RNF141, RNF149, RNF167, RNF170, RNF213, RNF43, RO60, ROCK2, RP9, RPA1, RPA3, RPAIN, RPAP2, RPF1, RPL26, RPL28, RPL36AL, RPN2, RPP14, RPP38, RPS15A, RPS29, RPS3, RRBP1, RREB1, RRP1, RRP8, RSF1, RSL1D1, RSPRY1, RSRC1, RSRC2, RSRP1, RTF2, RTN3, RUNX3, RUVBL1, RUVBL2, RWDD1, RXRB, RXYLT1, RYK, S100A10, S100A4, S100A6, S100B, S1PR4, S1PR5, SAMD3, SAMSN1, SAP30BP, SAR1A, SARAF, SBF2, SCML4, SCRIB, SCYL1, SDAD1, SDHAF1, SDHAF3, SEC13, SEC14L2, SEC16A, SEC23A, SEC31A, SEC61A1, SEC63, SECISBP2, SECISBP2L, SEH1L, SEL1L, SELENBP1, SELENOK, SELENOO, SELPLG, SERINC5, SERPINA4, SERPINF2, SERPINH1, SESTD1, SET, SETD2, SETX, SF1, SF3A1, SF3B1, SF3B2, SFPQ, SFXN1, SFXN4, SH2D1B, SH2D2A, SH3BGRL3, SH3D19, SH3GLB1, SHC1, SHFL, SHISA5, SHISAL2A, SHLD2, SHOC2, SHTN1, SIGIRR, SINHCAF, SIPA1, SKIL, SLA, SLA2, SLAIN2, SLAMF6, SLBP, SLC17A4, SLC17A9, SLC1A7, SLC25A23, SLC25A32, SLC25A42, SLC25A44, SLC25A46, SLC27A3, SLC30A9, SLC31A1, SLC33A1, SLC35A3, SLC35A4, SLC38A1, SLC38A2, SLC39A14, SLC39A5, SLC39A8, SLC39A9, SLC43A3, SLC44A1, SLC46A1, SLC4A2, SLC50A1, SLC51A, SLC5A6, SLC66A1, SLC7A9, SLCO4C1, SLFN12L, SLFN13, SLTM, SMAD2, SMAD4, SMAP2, SMARCC2, SMARCE1, SMC6, SMOC1, SMPD1, SNORC, SNRNP27, SNRNP40, SNRNP48, SNRNP70, SNRPA, SNRPA1, SNRPB, SNW1, SNX17, SNX18, SNX20, SOCS6, SP100, SP140, SP4, SPEN, SPIN1, SPN, SPOCK2, SPON2, SPOP, SPOUT1, SPP2, SPRYD7, SPSB3, SPTAN1, SQLE, SREK1IP1, SRFBP1, SRGN, SRI, SRP54, SRP68, SRRM1, SRRM2, SRSF11, SRSF3, SRSF5, SRSF7, SS18L2, SSU72, STARD10, STARD7, STAT3, STAT4, STAT6, STAU2, STIM2, STIMATE, STK10, STK16, STK17A, STK17B, STK24, STK25, STK4, STRADB, STRBP, STX12, STX18, STX5, STX8, STYX, SUDS3, SUMF2, SUN1, SUPT16H, SUPT7L, SURF2, SYF2, SYNCRIP, SYNPO, SYS1, SYTL3, SYVN1, SZRD1, TACC2, TADA3, TAF1D, TAF7, TAGAP, TANK, TAP1, TARS1, TAT, TAX1BP1, TBC1D10C, TBC1D20, TBC1D5, TBCB, TBCD, TBL1XR1, TBX21, TCAF1, TCF12, TCP1, TDG, TEAD1, TECR, TENT2, TES, TESPA1, TEX261, TEX30, TFAM, TFB1M, TFRC, TGOLN2, THAP11, THEM4, THEMIS, THOC1, THRAP3, THRB, THUMPD3, THYN1, TIAL1, TIGIT, TIMCC, TIMM10B, TIMM21, TIMM50, TIPRL, TLCD1, TLCD4, TLN1, TM2D3, TM9SF2, TMBIM1, TMC8, TMED4, TMEM106C, TMEM11, TMEM115, TMEM120B, TMEM128, TMEM138, TMEM160, TMEM192, TMEM214, TMEM245, TMEM248, TMEM263, TMEM38B, TMEM60, TMEM71, TMEM82, TMEM87A, TMEM97, TMIGD2, TMPO, TMPRSS6, TMUB1, TMX3, TNF, TNFAIP3, TNFRSF18, TNFRSF9, TNFSF14, TNIP1, TNPO1, TNRC6A, TNRC6B, TNS3, TOB1, TOB2, TOGARAM2, TOMM40, TOR1AIP1, TOX4, TPM3, TPR, TPRG1L, TPST2, TRA2A, TRAF3IP3, TRAF4, TRAF7, TRAPPC1, TRAPPC13, TRAPPC4, TRAPPC6A, TRIM26, TRIM27, TRIM28, TRIM44, TRIP11, TRIP12, TRIR, TRMT1, TRMT10C, TRMT1L, TRMU, TRNAU1AP, TRPM8, TRUB2, TSHZ2, TSLIG1, TSNAX, TSPAN32, TSR3, TSSC4, TST, TTC13, TTC3, TTC39C, TUBA4A, TUBG1, TXK, TXLNA, TXNDC11, TXNDC15, TXNDC9, TXNRD1, TXNRD2, TYMP, TYW2, TYW3, TZMP1, U2AF2, U2SURP, UAP1, UBAC2, UBE2F, UBE2G1, UBE2H, UBE2I, UBE2M, UBE2R2, UBE2W, UBE4A, UBLCP1, UBQLN1, UBR2, UBR4, UBR5, UBTF, UBXN4, UCKL1, UCP2, UFSP2, UGGT1, UGT2A3, UGT2B10, UHMK1, UMPS, UPB1, UPF2, UQCC6, URI1, UROS, USB1, USF3, USP1, USP16, USP31, USP39, USP8, UTP18, UTS2, UXS1, VAPB, VCF1, VIL1, VKORC1L1, VMA12, VMP1, VPS26A, VPS26C, VPS36, VPS37B, VPS51, VSIG10, WAPL, WARS1, WBP11, WDR26, WDR33, WDR46, WDR48, WDR74, WEE1, WHR1, WIPF1, WIPF2, WNK1, WTAP, XCL1, XCL2, XPA, XPO1, XTBD1, YAP1, YBEY, YIPF2, YIPF4, YIPF5, YKT6, YPEL3, YTHDC1, YTHDC2, YTHDF2, YWHAB, YWHAZ, YY1, YY1AP1, ZAP70, ZBED11, ZBP1, ZBTB18, ZBTB35, ZBTB38, ZBTB7B, ZC3H11A, ZC3H13, ZC3H3, ZCCHC10, ZCCHC24, ZFAND2A, ZFAND2B, ZFAND3, ZFAND6, ZFP36L1, ZFP91, ZKSCAN1, ZMAT2, ZMAT3, ZNF106, ZNF148, ZNF207, ZNF217, ZNF226, ZNF24, ZNF281, ZNF302, ZNF33A, ZNF428, ZNF451, ZNF524, ZNF581, ZNF600, ZNF638, ZNF652, ZNF655, ZNF683, ZNF770, ZNF787, ZNRF3, ZRANB2, ZSWIM8

Column: Data_Sheet_2.xlsx-Table_S5-Unnamed_8
Caption: (Ishigaki et al., 2020). The details of the two GWAS data are provided in **Supplementary Table 1**  Click here for additional data file
Genes (1682): ABCA10, ABCA9, ABI2, ABI3BP, ACTA2, ACTB, ACTG1, ACTG2, ACTN1, ACTN4, ACVRL1, ADA, ADAM12, ADAM9, ADAMTS1, ADAMTS12, ADAMTS14, ADAMTS2, ADAMTS4, ADAMTSL2, ADAMTSL3, ADARB1, ADCY3, ADD1, ADD3, ADGRA2, ADGRD1, ADGRF5, ADGRL3, ADRA2A, AEBP1, AFAP1, AFAP1L2, AGTRAP, AHNAK, AK5, AKAP12, AKT3, ALDH1A3, ALDH1L2, ALDOA, ALKAL2, AMOTL1, AMOTL2, AMPH, ANGPT1, ANGPTL1, ANGPTL2, ANK2, ANK3, ANKIB1, ANKRD10, ANKRD50, ANKRD6, ANO1, ANO10, ANO4, ANTXR1, ANTXR2, ANXA1, ANXA3, ANXA5, ANXA6, AOC3, AP2M1, APLNR, APOBEC3C, APOBEC3F, APOBEC3G, APOBEC3H, APOD, APOL1, APP, ARF4, ARHGAP1, ARHGAP10, ARHGAP15, ARHGAP18, ARHGAP24, ARHGAP29, ARHGAP42, ARHGAP44, ARHGDIA, ARHGDIB, ARHGEF10, ARHGEF17, ARHGEF25, ARHGEF33, ARID5B, ARL13B, ARL2, ARL2BP, ARL3, ARL6IP5, ARLN, ARPC2, ARPC4, ARSJ, ART4, ARVCF, ASAP1, ASAP2, ASPA, ASPN, ATF4, ATL1, ATN1, ATP10A, ATP10D, ATP1B2, ATP8A2, ATP8B2, ATRAID, AXL, B3GALNT1, B3GALT4, B3GLCT, B3GNT9, B4GALT4, BASP1, BATF3, BAX, BBLN, BBOF1, BBX, BCL7C, BDH2, BHLHE22, BICC1, BICD1, BICD2, BMP1, BMP5, BMPR1B, BMPR2, BNC2, BNIP3L, BOC, BPI, BRK1, BSG, BST1, BST2, BTBD10, BTG3, C11orf96, C12orf57, C12orf75, C19orf53, C19orf81, C1QTNF1, C1QTNF2, C1QTNF4, C1QTNF6, C1QTNF7, C1R, C1S, C1orf122, C1orf198, C1orf54, C2CD2, C2orf81, C5orf15, C5orf46, C7, C8orf58, C8orf88, CACNA1C, CACNA2D1, CACNB4, CALD1, CALHM2, CALHM5, CALM1, CALM2, CALU, CAMK2D, CAMK4, CAMLG, CAP1, CAPN2, CASP4, CAV1, CAV2, CAVIN1, CAVIN2, CAVIN3, CBLB, CBLN1, CBR3, CBX3, CBX5, CBX6, CBY1, CC2D2A, CCBE1, CCDC102A, CCDC102B, CCDC146, CCDC184, CCDC28B, CCDC3, CCDC34, CCDC71L, CCDC74A, CCDC8, CCDC80, CCDC82, CCDC85B, CCDC92, CCL11, CCL13, CCL19, CCL2, CCL21, CCL26, CCL8, CCN1, CCN2, CCN4, CCN5, CCND1, CCND2, CCNI, CCR10, CCSER2, CD151, CD248, CD44, CD59, CD63, CD79B, CD81, CDC42BPA, CDC42EP1, CDC42EP2, CDC42EP3, CDC42EP5, CDC42SE1, CDC50A, CDC7, CDH11, CDH13, CDH19, CDH6, CDK2AP1, CDKL1, CDKN2B, CDKN2D, CDR2L, CELF2, CEMIP, CENPP, CEP126, CEP15, CEP19, CEP55, CERCAM, CETN3, CFAP300, CFAP36, CFAP410, CFAP97, CFL1, CH25H, CHD3, CHD9, CHID1, CHMP3, CHMP4A, CHN1, CHPF, CHST1, CHST10, CHST11, CHST14, CHST15, CHST2, CHST3, CHSY1, CHSY3, CIBAR1, CILP, CILP2, CIRBP, CISD1, CKAP4, CLDN11, CLEC11A, CLEC2B, CLIC1, CLIC4, CLIP3, CLSTN1, CLSTN2, CMTM3, CNN1, CNN2, CNN3, CNPY4, CNRIP1, CNTN4, CNTNAP1, COL10A1, COL11A1, COL12A1, COL14A1, COL15A1, COL16A1, COL18A1, COL1A1, COL1A2, COL3A1, COL4A1, COL4A2, COL4A3, COL4A4, COL5A1, COL5A2, COL5A3, COL6A1, COL6A2, COL6A3, COL8A1, COL8A2, COL9A1, COLEC10, COLEC11, COMMD6, COMP, COPS6, COPS9, COPZ2, CORO2B, COX4I2, COX7A1, COXFA4L2, CPE, CPT1C, CPXM1, CPXM2, CRABP2, CRACD, CREB3L1, CRIM1, CRIP1, CRIP2, CRISPLD2, CRLF1, CRTAP, CRYAB, CSF1, CSGALNACT2, CSPG4, CSRP1, CST1, CST2, CST3, CSTPP1, CTBP2, CTDNEP1, CTDSPL, CTHRC1, CTSC, CTSK, CXCL12, CXCL14, CXCL9, CYB5R3, CYBRD1, CYGB, CYP1B1, CYP2U1, CYTH3, CZIB, DAAM1, DAAM2, DAB2, DAB2IP, DACT1, DACT3, DAP, DBH, DBN1, DCBLD1, DCBLD2, DCLK1, DCLK3, DCN, DCTD, DCTN2, DCTN6, DDAH2, DDR2, DDX24, DDX5, DEGS1, DENND2A, DENND2B, DEPP1, DGUOK, DIO2, DKK3, DLC1, DLG4, DLGAP4, DMAC1, DNAJC18, DNAJC4, DOCK6, DOK5, DOK6, DPEP1, DPP7, DPT, DPYSL2, DPYSL3, DSE, DSEL, DSTN, DTX1, DTX3, DTX4, DYNC1I1, DYNC1I2, DYNC1LI2, DYNC2LI1, DYNLL1, DYNLRB1, DYNLT1, DYNLT2B, DZIP1, DZIP1L, EBF1, EBF2, ECM1, ECM2, ECRG4, EDF1, EDIL3, EDNRA, EDNRB, EEA1, EEF1A1, EEF2, EEIG2, EFEMP1, EFEMP2, EFHD1, EFNB3, EFS, EGFLAM, EGLN3, EGR1, EGR2, EHD2, EHD3, EID1, EIF2S2, EIF4A1, EIF5A, EIF5A2, ELAPOR2, ELN, ELOVL4, EMID1, EMILIN1, EMP1, EMP3, ENC1, ENDOD1, ENG, ENOX1, ENPEP, ENPP5, EPAS1, EPB41L1, EPB41L2, EPB41L4A, EPDR1, EPHA3, EPHB3, EPOR, EPS8, ERCC1, ERICH1, ERLEC1, ETS1, EVA1B, EVC, EVI5, EXT2, EXTL2, F2R, F2RL2, F3, FAAP20, FABP4, FAM114A1, FAM13C, FAM162B, FAM180A, FAM228A, FAM228B, FAM229B, FAM241A, FAM3C, FAM43B, FAM89B, FAP, FARP1, FAS, FAT1, FAU, FBLIM1, FBLN1, FBLN2, FBLN5, FBN1, FBXL12, FBXL13, FCF1, FERMT1, FERMT2, FEZ1, FGF1, FGF7, FGFR1, FGFR1OP2, FHL2, FHL3, FHOD1, FIBIN, FIGN, FILIP1, FILIP1L, FKBP10, FKBP11, FKBP14, FKBP7, FKBP9, FLCN, FLRT2, FMO2, FMOD, FN1, FNDC1, FOS, FOSB, FOSL1, FOXC1, FOXF1, FOXF2, FOXP1, FOXS1, FRG1, FRMD3, FRMD4A, FRMD6, FRZB, FSTL1, FSTL3, FUT8, FXYD1, FXYD6, FYN, FZD1, FZD2, FZD7, FZD8, G0S2, GABARAPL2, GABBR1, GABPB2, GADD45A, GALNT1, GALNT11, GALNT16, GALNT5, GAP43, GAS1, GAS6, GAS7, GATA3, GATA6, GBP3, GBP4, GCC2, GDF6, GEM, GET3, GFPT2, GGT5, GJA4, GJC1, GLG1, GLI2, GLI3, GLIPR1, GLIPR2, GLIS2, GLIS3, GLS, GLT8D1, GLT8D2, GMFG, GNA14, GNAO1, GNAS, GNB3, GNB4, GNG11, GNG12, GNPDA2, GOLGA2, GOLGA7, GOLIM4, GPAT2, GPATCH11, GPBAR1, GPC1, GPM6A, GPR153, GPR176, GPR180, GPR68, GPX7, GPX8, GRIN2D, GRK5, GSC, GSN, GSTM3, GSTM5, GSTP1, GTF2E2, GUCY1A1, GUCY1A2, GUCY1B1, GXYLT2, GYG1, GYPC, H2AJ, HAND2, HAPLN3, HAS1, HAS2, HCFC1R1, HCLS1, HDDC2, HDGFL3, HEG1, HES1, HES4, HEYL, HGF, HHIP, HHIPL1, HIC1, HIF1A, HIF3A, HIGD1B, HIVEP3, HK1, HMCN1, HMGB1, HOPX, HOXA4, HOXB2, HOXB4, HOXB5, HRH2, HSD11B1, HSPA12A, HSPA2, HSPB1, HSPB2, HSPB6, HSPB7, HSPB8, HSPG2, HTR1F, HTR2B, HTRA1, HTRA3, HYCC1, IAH1, ICA1L, ID3, ID4, IFI16, IFI27, IFI27L2, IFI6, IFIT2, IFIT3, IFIT5, IFITM1, IFITM2, IFITM3, IFNGR2, IFT22, IFT52, IFT57, IGDCC4, IGF1R, IGFBP2, IGFBP3, IGFBP4, IGFBP5, IGFBP6, IGFBP7, IKBIP, IKZF4, IL17RD, IL18BP, IL1R1, IL33, IL33R, IL34, IL6, IL6ST, ILK, IMPDH1, INAFM1, INHBA, INMT, INPP4B, IQGAP1, IRAG1, IRX2, ISCU, ISG15, ISLR, ISLR2, ISYNA1, ITGA1, ITGA11, ITGA2, ITGA3, ITGA7, ITGA9, ITGAE, ITGAV, ITGB1, ITGB1BP1, ITGB5, ITGBL1, ITIH4, ITM2B, ITM2C, ITPR1, ITPRIPL2, JAG1, JAM3, JCAD, JUNB, KANK2, KAZALD1, KAZN, KCNE4, KCNJ8, KCNK6, KCNMB1, KCNMB4, KCNS3, KCTD10, KCTD11, KCTD12, KDELR2, KDELR3, KIAA0040, KIAA0586, KIAA1143, KIAA1755, KIF7, KIFAP3, KIFBP, KIRREL1, KITLG, KLC1, KLHL29, KMT2A, KRT10, LAMA2, LAMA4, LAMB1, LAMB2, LAMC1, LAMC3, LAMP5, LAP3, LAPTM4A, LARP6, LARP7, LASP1NB, LATS2, LAYN, LBH, LCA5, LDAF1, LDHB, LDLRAD3, LEPROT, LFNG, LGALS1, LGALS3, LGALS3BP, LGI4, LHFPL6, LHX2, LIFR, LIMA1, LIMS1, LINGO1, LMCD1, LMNA, LMO4, LMOD1, LMOD3, LNP1, LOX, LOXL1, LOXL2, LPAR1, LPL, LPP, LRP1, LRP12, LRRC17, LRRC32, LRRC4C, LRRN3, LSAMP, LTBP1, LTBP2, LTBP3, LTBP4, LUM, LUZP1, LXN, LY6E, LYPD1, LZTFL1, LZTS1, MACF1, MAGI2, MALRD1, MAML2, MAN1C1, MAP1A, MAP1B, MAP1LC3A, MAP3K7CL, MAP4, MAP4K5, MAP7D1, MAP9, MAPK10, MAPRE1, MAPRE3, MARCKSL1, MARK1, MARVELD1, MATN3, MB21D2, MBNL2, MBP, MCAM, MCM6, MCTP2, MCUB, MDFI, MDGA1, MDP1, ME3, MED21, MEDAG, MEF2C, MEGF6, MEIS1, MEIS3, MEOX1, MEOX2, MEST, METTL16, MEX3B, MFAP2, MFAP4, MFGE8, MGAT4C, MGP, MICAL2, MICALL2, MICOS10, MIER1, MLF1, MLLT11, MLXIP, MMP11, MMP14, MMP16, MMP19, MMP2, MMP23B, MMP24OS, MN1, MOK, MORF4L1, MOXD1, MPG, MPRIP, MPV17, MPZL1, MRAS, MRC2, MRFAP1, MRNIP, MSANTD4, MSC, MSRB3, MT1E, MT1M, MT2A, MTHFD2, MTMR2, MTPN, MX2, MXRA7, MXRA8, MYADM, MYCBP2, MYH10, MYH9, MYL12A, MYL12B, MYL4, MYL6, MYL6B, MYL9, MYLK, MYO10, MYO1C, MYO1D, MYOF, NAAA, NAALADL1, NALCN, NAP1L1, NAP1L5, NAV1, NAV3, NBEA, NBL1, NBPF1, NCAM2, NCK2, NCKAP1, NCOR2, NDC80, NDE1, NDN, NDRG2, NDUFA11, NDUFS5, NENF, NEO1, NES, NEURL1B, NEXN, NFASC, NFATC4, NFIB, NFIX, NGF, NGFR, NIBAN2, NICOL1, NID1, NID2, NKD2, NKX3-1, NLGN2, NLRP1, NME3, NMRAL1, NMT2, NNMT, NOP53, NOTCH3, NPDC1, NPY1R, NR2F1, NR2F2, NRP1, NRSN2, NRXN2, NRXN3, NSRP1, NT5DC2, NTF3, NTM, NTN4, NTRK2, NUAK1, NUCB1, NUMBL, NXN, NXNL2, NXPH4, NYNRIN, OAT, ODAD3, ODF2L, OGN, OLFM1, OLFML1, OLFML2B, OLFML3, OMD, OMG, OPTN, ORAI2, OSBPL10, OSBPL5, OSBPL8, OSMR, OST4, OSTC, OXCT1, P3H1, P3H4, P4HA1, P4HA2, P4HA3, P4HTM, PACS1, PAG1, PALLD, PAM, PAMR1, PAPLN, PAPPA, PARM1, PARVA, PBX1, PBX3, PCBP3, PCDH18, PCDH7, PCDH9, PCDHB12, PCDHB4, PCDHB7, PCOLCE, PDE1A, PDE1C, PDE3A, PDE5A, PDE8B, PDGFA, PDGFRA, PDGFRB, PDGFRL, PDLIM1, PDLIM2, PDLIM3, PDLIM4, PDLIM7, PDPN, PDZD2, PDZRN3, PDZRN4, PEA15, PEAK1, PEAR1, PELI2, PELO, PFDN1, PFDN5, PFKP, PFN1, PFN2, PGAM1, PGF, PGM3, PGR, PHACTR2, PHACTR3, PHETA2, PHF19, PHLDA1, PHLDA2, PHLDA3, PHLDB1, PHLDB3, PHPT1, PHYHD1, PIEZO2, PIK3IP1, PINLYP, PIP4P2, PIP5K1B, PIWIL4, PKD1, PKD2, PKDCC, PKIG, PKM, PKNOX2, PLA2G4A, PLA2G5, PLA2R1, PLAAT4, PLAC9, PLAGL1, PLAT, PLAU, PLBD2, PLCXD3, PLD3, PLEKHA4, PLEKHG2, PLEKHH2, PLEKHH3, PLIN3, PLOD1, PLOD2, PLPP4, PLSCR1, PLSCR4, PLTP, PLXDC1, PLXDC2, PLXNA1, PMEPA1, PML, PMP22, PNISR, PNMA1, PNMA2, PODN, POGLUT3, POLR2L, POLR3D, POPDC2, POSTN, POU6F1, PPDPF, PPFIBP1, PPIB, PPIC, PPM1K, PPP1R12A, PPP1R12B, PPP1R14A, PPP1R15A, PPP2CB, PPP3CC, PRCD, PRDM5, PRELID3A, PRELP, PREPL, PRICKLE1, PRICKLE2, PRKAR1B, PRKAR2B, PRKD1, PRKG1, PRMT2, PROCR, PRR15, PRR16, PRRX1, PRSS23, PRSS35, PRTFDC1, PTGDS, PTGER3, PTGER4, PTGES, PTGIR, PTGIS, PTGS2, PTH1R, PTK7, PTMA, PTMS, PTN, PTPA, PTPDC1, PTPN13, PTPN14, PTPN9, PTPRA, PTPRD, PTPRN2, PTPRS, PTX3, PXDN, PYGO1, QPCT, QSOX1, RAB11B, RAB23, RAB31, RAB34, RAB3IL1, RAB6B, RABAC1, RAC1, RACK1, RANGRF, RAP1B, RARB, RARRES1, RASA3, RASD2, RASGRP2, RASL11B, RASL12, RBFOX2, RBM43, RBMS1, RBMS2, RBMS3, RBP1, RBPMS, RBX1, RCN1, RCN3, RECK, RECQL, REM1, RERG, REXO2, RFTN1, RFTN2, RGMA, RGS11, RGS16, RGS17, RGS2, RGS3, RGS4, RGS5, RGS7BP, RHBDF1, RHBDL2, RHOA, RHOBTB1, RHOC, RHOJ, RHOQ, RIN2, RMI2, RNASEH2C, RND3, RNF11, RNF145, RNF146, RNF150, RNF152, RNF180, RNF24, RNH1, ROR1, ROR2, RORB, RPL11, RPL12, RPL13, RPL13A, RPL15, RPL18, RPL18A, RPL21, RPL23A, RPL24, RPL26, RPL27A, RPL28, RPL29, RPL3, RPL31, RPL32, RPL34, RPL35, RPL35A, RPL36, RPL36AL, RPL37A, RPL41, RPL5, RPL6, RPL7A, RPL9, RPLP2, RPP25, RPS11, RPS12, RPS13, RPS15, RPS15A, RPS16, RPS19, RPS2, RPS24, RPS25, RPS27A, RPS27L, RPS28, RPS3, RPS3A, RPS5, RPS6, RPS7, RPS8, RPS9, RPSA, RRAD, RRAGA, RRAS, RRBP1, RSF1, RSPO3, RSRP1, RSU1, RTF1, RTL6, RTN1, RUNX1, RUNX1T1, RWDD1, RXFP1, S100A11, S100A13, S100A3, S100A6, S1PR3, S1PR5, SAMD11, SAMD5, SAMD8, SAMD9L, SAR1A, SASH1, SCARA5, SCARF2, SCD5, SCG2, SCG5, SCN4B, SCN7A, SCPEP1, SCRN1, SCUBE2, SCUBE3, SEC23A, SEC24D, SEC31A, SEC61G, SEC62, SELENOM, SELENON, SELENOW, SEMA3A, SEMA3C, SEMA3D, SEMA5A, SERF2, SERPINE1, SERPINE2, SERPINF1, SERPINH1, SERTAD1, SERTAD4, SESN3, SETBP1, SFRP1, SFRP4, SFT2D1, SFXN3, SGCA, SGCB, SGCD, SGCE, SGIP1, SH3BGRL3, SH3GL1, SH3GLB1, SH3PXD2A, SH3YL1, SHISA3, SHISA4, SHISA5, SKA2, SKIL, SKP1, SLC12A4, SLC16A4, SLC1A7, SLC22A17, SLC25A24, SLC25A36, SLC2A3, SLC2A6, SLC30A4, SLC38A2, SLC39A13, SLC39A4, SLC44A2, SLC66A3, SLC75A1, SLC7A6, SLC8A1, SLCO1C1, SLCO3A1, SLFN11, SLIT2, SLIT3, SMARCA2, SMARCD3, SMC4, SMIM30, SMOC2, SMTN, SMYD4, SNAI1, SNAI2, SNRNP27, SNRPB2, SNTB2, SNX9, SOBP, SOCS1, SOCS3, SOCS5, SOD3, SON, SORBS3, SOX6, SP110, SPARC, SPARCL1, SPART, SPATA18, SPATA6, SPATC1L, SPATS2L, SPECC1, SPESP1, SPHK1, SPIN1, SPINT2, SPOCK1, SPON2, SPRY1, SPRY2, SPRY4, SPTBN1, SRI, SRP14, SRR, SSBP2, SSBP4, SSC5D, SSH1, SSPN, SSR3, SSTR2, ST3GAL4, ST6GAL2, ST6GALNAC6, STAMBPL1, STARD13, STARD3NL, STEAP1B, STEAP2, STEAP4, STING1, STK17B, STMN2, STMN3, STON1, STX8, SULF1, SULF2, SUMO2, SUSD2, SVEP1, SVIL, SYDE1, SYNE1, SYNPO2, SYTL2, TACC1, TAGLN, TAGLN2, TANC1, TAX1BP3, TBC1D12, TBC1D19, TBC1D2B, TBCB, TBX2, TBXA2R, TCF21, TCF25, TCF4, TCIM, TCTN1, TEAD2, TENT5A, TERF2IP, TFPI, TFPI2, TGFB1, TGFB1I1, TGFB2, TGFB3, TGFBR2, THBS1, THBS2, THBS4, THY1, TIMM22, TIMP2, TIMP3, TINAGL1, TIPE3, TLCD3A, TLCD5, TLE4, TLN1, TMED3, TMEM108, TMEM119, TMEM165, TMEM200A, TMEM200B, TMEM204, TMEM214, TMEM243, TMEM258, TMEM263, TMEM43, TMEM45A, TMEM50A, TMEM54, TMEM59L, TMEM98, TMSB10, TMTC3, TNC, TNFAIP6, TNFRSF11B, TNFRSF12A, TNFRSF1A, TNFSF12, TNFSF13B, TNFSF15, TNIP2, TNRC6C, TNS1, TNS2, TNXB, TOM1L2, TOMM7, TPBG, TPM1, TPM2, TPM4, TPPP3, TPST1, TPT1, TRABD2B, TRAM2, TRAPPC1, TRIB2, TRIM22, TRIOBP, TRIP10, TRPC1, TRPS1, TRPV2, TSHZ3, TSPAN3, TSPAN4, TSPAN9, TSPYL4, TTC3, TTC39B, TTLL7, TUBA1A, TUBA1B, TUBB6, TUSC1, TUSC3, TWIST1, TWSG1, TXNDC15, TYRO3, UACA, UAP1L1, UBB, UBE2E2, UBE2Q2, UBR1, UCHL1, ULK2, UNC5B, UNC5C, UPP1, USP22, USP53, VAMP2, VAMP5, VANGL2, VASN, VCAM1, VCAN, VCL, VDR, VGLL3, VIM, VIPR1, VKORC1, VPS35L, VSTM4, WASF2, WBP1L, WDFY1, WDR41, WIPI1, WLS, WNT4, WSB1, WTIP, WWTR1, XAF1, XXYLT1, YAF2, YBX3, YWHAB, YWHAG, YWHAH, ZBTB46, ZBTB47, ZC2HC1A, ZCCHC24, ZDHHC1, ZEB1, ZEB2, ZFP28, ZFP36L2, ZFPM2, ZFYVE21, ZIK1, ZMAT3, ZNF106, ZNF135, ZNF256, ZNF287, ZNF415, ZNF423, ZNF428, ZNF436, ZNF439, ZNF462, ZNF469, ZNF501, ZNF525, ZNF532, ZNF580, ZNF677, ZNF703, ZNF83, ZNF880, ZNF883, ZYX
